Paper: PMC8517381
Gene lists read by software from the paper's tables and supplementary files (Rummagene). Names were converted to human gene symbols, whatever the organism studied; row order is not kept.

Column: main.nxml--Gene
Caption: time RT-PCR amplification. Primer sequences [23], [24], [25], [26], [27], [28] are summarized in **Table 1**  qRT-PCR primer sequencesGAPDHCOL1A1COL2A1COL3A1COL5A1COL5A2COL5A3COL8A1COL8A2FN1LOXELNFBN1FBN2FBLN5MAGP1EMILIN1EFEMP2
Genes (18): COL1A1, COL2A1, COL3A1, COL5A1, COL5A2, COL5A3, COL8A1, COL8A2, EFEMP2, ELN, EMILIN1, FBLN5, FBN1, FBN2, FN1, GAPDH, LOX, MFAP2
